Paper: PMC13578957
Gene lists read by software from the paper's tables and supplementary files (Rummagene). Names were converted to human gene symbols, whatever the organism studied; row order is not kept.

Column: BLOODA_ADV-2026-019881-mmc1.pdf-5-Unnamed_0
Genes (11): CD14 CD19 CD33 CD34 CD38 CD4 CD5 CD8A FCGR3B GYPA LAMP1
